Paper: PMC11637577
Source: Rummagene, which extracts columns of genes from supplementary tables. Genes are given as human symbols even where the study used another organism, and not in the table's order.

Column: nng-10-e200201.nxml-Table_2-mig_candidate_gene_annotationd
Genes (7): ABHD17C, CARF, CFDP1, FHL5, MACF1, TJP2, ZBTB4
